Source: Rummagene, which extracts columns of genes from supplementary tables. Genes are given as human symbols even where the study used another organism, and not in the table's order.

Genes (5): LAIR1, SIGLEC7, SIGLEC9, SLAMF8, VSIG4
Column: 12672_2025_Article_2411.nxml-Table_1-Gene

Paper: PMC12049346
